Paper: PMC11736032
Source: Rummagene, which extracts columns of genes from supplementary tables. Genes are given as human symbols even where the study used another organism, and not in the table's order.

Column: 41598_2024_84911_MOESM2_ESM.xlsx-Supplementary_Table_2-Supplementary_Table_2_List_of_the_PANoptosis-related_genes
Genes (114): GSDMB, CASP7, PTGIS, BNIP1, SCAF11, FADD, AKT1, SLC25A4, AIM2, TLR4, OGT, NLRP12, CAPN10, TP53BP2, CECR2, FZD3, AIFM3, PELI1, CASP10, NFS1, ADAR, DLC1, DHX9, PYCARD, IPMK, FAS, TLR3, CASP8, TICAM1, CASP2, BAX, CYLD, TAB3, PYGL, STK24, MADD, BCL2L1, TNF, NLRP6, FZD9, XIAP, COLEC11, CAV1, DPP9, TP53, BOK, IRF1, PARP1, MEFV, CASP6, CXCR3, GCG, TRPM7, BIRC3, CIDEB, GSDMC, SPATA2, ELANE, MYD88, ITPK1, RPS3, CASP9, NAIP, TRADD, RIPK1, ZC3H12A, MAP3K7, PGAM5, CDK1, ZBP1, NLRC4, RIPK3, BBC3, APIP, ARHGEF2, MUTYH, CASP3, SIRT2, YBX3, RNF31, BIRC2, ADPRS, PAK2, GZMB, TAB2, NLRP3, RFFL, FASLG, BAD, MYC, RBCK1, GSDMD, CASP4, CASP1, HTRA2, PPIF, DNM1L, TLR2, DFFA, FAP, MLKL, CFLAR, NLRP1, CASP14, GSDMA, PSTPIP2, NLRP9, CASP5, IFNG, TNFAIP3, CIDEC, TAOK1, RNF34, GSDME

Column: 41598_2024_84911_MOESM2_ESM.xlsx-Supplementary_Table_3-Supplementary_Table_3_List_of_DE-PRGs
Genes (12): PPIF, CASP6, TLR2, GSDMB, TLR4, MEFV, YBX3, BCL2L1, CASP5, GZMB, OGT, BAX

Column: 41598_2024_84911_MOESM2_ESM.xlsx-Supplementary_Table_5-Supplementary_Table_5_List_of_the_transcription_factors
Genes (5): SP1, NFKB1, TP53, RELA, HIF1A
